Source: Rummagene, which extracts columns of genes from supplementary tables. Genes are given as human symbols even where the study used another organism, and not in the table's order.

Genes (17): NOS3 MMP2 VEGFA NOS1 MMP9 CYP11B2 ACE AGT IL1B CRP MTHFR TNF EDN1 FGB PLAT BDNF IL6
Column: AN20758251-10-02-004.nxml--Gene
Caption: **Table 2**  Association of candidate genes with MRI markers of CMA and/or HTMRI markers of CMAAGTACECYP11B2NOS1NOS3EDN1MTHFRPLATFGBIL1BIL6TNFAMMP2MMP9CRPVEGFBDNF

Paper: PMC6087821
